Paper: PMC8355446
Gene lists read by software from the paper's tables and supplementary files (Rummagene). Names were converted to human gene symbols, whatever the organism studied; row order is not kept.

Column: supplemental_tables_ddab060.xlsx-Table_S3-Unnamed_1
Caption: Results from sensitivity analysis excluding ‘Unclassified’ birth weight SNPs showed similar patterns (**Supplementary Material, Tables S1**)  Click here for additional data file
Genes (51): ABCB11 ACADVL ACO2 ADGRG6 ATR BLM BRAT1 CLDN19 DDC DDHD2 DNMT3B DPM3 FANCC FANCE FGF3 FLAD1 GJC2 HYCC1 IGF1 IGF1R INPP5E KCNQ1 KIFBP L2HGDH LFNG LHX3 LRP2 MBOAT7 MCPH1 MKKS MPDU1 MPI P3H1 PAH PEPD PEX1 PIK3R1 PLCE1 PTH1R PTPN14 PYCR1 RTEL1 SKIC2 STAT1 SUFU TBX15 TH TSEN34 VPS33B WRAP53 XPC

Column: supplemental_tables_ddab060.xlsx-Table_S4-Unnamed_1
Caption: Results from sensitivity analysis excluding ‘Unclassified’ birth weight SNPs showed similar patterns (**Supplementary Material, Tables S1**)  Click here for additional data file
Genes (46): ABCB11 ACADVL ACO2 ADGRG6 ATR BLM BRAT1 CLDN19 DDC DDHD2 DNMT3B DPM3 FANCC FANCE FGF3 FLAD1 HYCC1 IGF1 INPP5E KCNQ1 KIFBP L2HGDH LFNG LHX3 LRP2 MBOAT7 MCPH1 MKKS MPDU1 MPI P3H1 PAH PEPD PEX1 PLCE1 PTPN14 PYCR1 RTEL1 SKIC2 SUFU TBX15 TH TSEN34 VPS33B WRAP53 XPC

Column: supplemental_tables_ddab060.xlsx-Table_S8-Unnamed_1
Caption: Results from sensitivity analysis excluding ‘Unclassified’ birth weight SNPs showed similar patterns (**Supplementary Material, Tables S1**)  Click here for additional data file
Genes (1352): AAAS AARS1 AASS ABCB11 ABCC6 ABCC9 ABCD4 ABHD5 ABL1 ACAD9 ACADM ACADVL ACAN ACAT1 ACO2 ACOX1 ACP5 ACTA1 ACTB ACTG1 ACVR1 ACY1 ADA ADAR ADGRG1 ADGRG6 ADNP ADSL AFF3 AFF4 AFG2A AGA AGK AGL AGPS AHDC1 AHI1 AIMP1 AIPL1 AK2 AKR1D1 AKT1 AKT3 ALDH18A1 ALDH1A3 ALDH3A2 ALDH4A1 ALDH5A1 ALDH7A1 ALDOA ALG1 ALG11 ALG12 ALG2 ALG3 ALG6 ALG8 ALG9 ALMS1 ALPL ALS2 ALX1 ALX3 ALX4 AMPD2 AMT ANKH ANKRD11 ANKRD26 ANTXR1 AP3B2 AP4B1 AP4E1 AP4M1 AP4S1 APTX ARCN1 ARFGEF2 ARG1 ARHGAP31 ARID1A ARID1B ARID2 ARL6 ARMC9 ARSA ARSB ASAH1 ASL ASPA ASPH ASPM ASS1 ASXL1 ASXL2 ASXL3 ATAD3A ATIC ATM ATP6V1B1 ATP6V1B2 ATP8B1 ATR AUH AUTS2 B3GALNT2 B3GALT6 B4GALT7 B9D1 BANF1 BBS1 BBS10 BBS12 BBS2 BBS4 BBS5 BBS7 BBS9 BCKDHA BCKDHB BCL11A BCS1L BFSP2 BHLHA9 BICD2 BIN1 BLM BLOC1S6 BLTP1 BMP2 BMP4 BMPER BMPR1B BOLA3 BPNT2 BPTF BRAF BRAT1 BRIP1 BRPF1 BSND BTD BUB1B C12orf57 C1QBP C2CD3 CA2 CA5A CA8 CACNA1A CACNA1C CACNA1D CAMK2A CAMK2B CAMTA1 CARS2 CBL CBS CC2D1A CC2D2A CCBE1 CCDC39 CCDC40 CCDC78 CCDC8 CCDC88C CCND2 CCNO CCNQ CD151 CD96 CDC45 CDC6 CDH23 CDH3 CDK13 CDK5RAP2 CDKN1C CDON CDT1 CEP104 CEP135 CEP152 CEP290 CEP41 CEP57 CEP63 CEP83 CERT1 CFAP298 CFAP410 CFAP418 CFC1 CFL2 CHAMP1 CHD2 CHD3 CHD4 CHD7 CHD8 CHMP1A CHRNA1 CHRNA4 CHRNB2 CHRNG CHST14 CHST3 CHSY1 CHUK CIB2 CIT CKAP2L CLCN7 CLCNKB CLDN19 CLMP CLN3 CLN5 CLN8 CLP1 CLPB CLPP CLTC CNOT3 CNTNAP1 CNTNAP2 COA8 COASY COG1 COG4 COG5 COG7 COG8 COL10A1 COL11A1 COL11A2 COL13A1 COL18A1 COL1A1 COL25A1 COL2A1 COL4A3 COL4A4 COL6A1 COL6A3 COL9A1 COL9A2 COL9A3 COLEC10 COLEC11 COMP COQ2 COQ4 COQ8A COQ9 COX10 COX15 COX6B1 CPAMD8 CPAP CPLANE1 CPS1 CRADD CRB1 CRB2 CREBBP CRELD1 CRPPA CRX CRYAA CRYBA1 CRYBA4 CRYBB1 CRYBB2 CRYBB3 CRYGC CRYGD CSNK2A1 CSPP1 CSTA CSTB CTC1 CTCF CTDP1 CTNNB1 CTNND1 CTNS CTSA CTSD CTSK CUL7 CUX2 CWC27 CYB5R3 CYC1 CYP1B1 CYP2U1 DAG1 DARS1 DBT DCC DCDC2 DCHS1 DDB2 DDC DDHD1 DDHD2 DDOST DDR2 DDX11 DDX59 DDX6 DEAF1 DENND5A DEPDC5 DHCR24 DHCR7 DHDDS DHFR DHODH DHTKD1 DHX30 DIS3L2 DLAT DLD DLG4 DLL3 DLL4 DMP1 DMPK DNAAF11 DNAAF19 DNAAF3 DNAAF4 DNAAF5 DNAH5 DNAJC12 DNM1 DNMT3A DNMT3B DOCK6 DOCK7 DOCK8 DOLK DPAGT1 DPF2 DPM1 DPM3 DRC1 DRC2 DRC4 DSG1 DSPP DSTYK DVL1 DVL3 DYM DYNC1H1 DYNC2H1 DYNC2I1 DYNC2I2 DYRK1A EBF3 ECEL1 EDN1 EDNRA EDNRB EED EEF1A2 EFTUD2 EGR2 EHMT1 EIF2AK3 EIF4A3 ELAC2 ELMO2 ELN ELOVL4 EMC1 EMG1 ENPP1 EOGT EP300 EPG5 ERCC1 ERCC2 ERCC3 ERCC4 ERCC5 ERCC6 ERCC6L2 ERCC8 ERF ESCO2 ETFA ETFB ETFDH ETHE1 EVC EVC2 EXOSC3 EXPH5 EXT1 EXT2 EYA1 EZH2 FAH FAM111A FAM20A FAM20C FANCA FANCC FANCD2 FANCE FANCF FANCG FANCI FANCL FANCM FAR1 FAT4 FBN1 FBN2 FBP1 FBXL4 FEZF1 FGF10 FGF12 FGF3 FGF9 FGFR1 FGFR2 FGFR3 FH FIG4 FKBP14 FKRP FKTN FLAD1 FLNB FLT4 FLVCR1 FLVCR2 FMN2 FN1 FOLR1 FOXC1 FOXC2 FOXE1 FOXE3 FOXF1 FOXG1 FOXL2 FOXN1 FOXP1 FOXP2 FOXRED1 FRAS1 FREM1 FREM2 FRRS1L FTCD FTL FUCA1 FYCO1 FZD5 FZD6 GAA GABRA1 GABRB2 GABRB3 GABRG2 GALC GALE GALK1 GALNS GALT GAMT GATA2 GATA4 GATA6 GATAD2B GATM GBA2 GCDH GCH1 GDF5 GDF6 GFAP GFM1 GHR GJA1 GJA3 GJA8 GJB2 GJC2 GLB1 GLDC GLDN GLE1 GLI2 GLI3 GLIS2 GLIS3 GLMN GLUD1 GLUL GM2A GMNN GMPPA GMPPB GNA11 GNA14 GNAI1 GNAI3 GNAO1 GNAQ GNAS GNB1 GNB5 GNPAT GNPTAB GNPTG GNS GORAB GPAA1 GPC6 GPSM2 GPX4 GRHL2 GRHL3 GRIK2 GRIN1 GRIN2A GRIN2B GRIN2D GRM1 GRM6 GTF2E2 GTF2H5 GTPBP3 GUCY2C GUSB GZF1 H1-4 H3-3A H4C3 HACE1 HADH HADHA HAX1 HCN1 HDAC4 HECW2 HESX1 HEXA HEXB HGSNAT HIBCH HINT1 HIVEP2 HLCS HMGCL HMGCS2 HMX1 HNF1B HNF4A HNRNPU HOXA1 HOXA13 HOXB1 HOXC13 HOXD13 HPD HPGD HPS1 HPSE2 HR HRAS HSD17B4 HSD3B7 HSF4 HSPG2 HYAL1 HYCC1 HYDIN HYLS1 IARS1 IDUA IFIH1 IFITM5 IFT122 IFT140 IFT172 IFT43 IFT80 IGF1 IGF1R IGF2 IGFBP7 IGHMBP2 IHH IKBKG IL11RA INPP5E INPP5K INPPL1 IRF6 IRX5 ITCH ITGA3 ITGA7 ITGA8 ITPR1 IVD JAG1 JAGN1 JAK3 JAM3 KANSL1 KAT6A KAT6B KBTBD13 KCNA2 KCNB1 KCNC1 KCNC3 KCNH1 KCNJ10 KCNJ11 KCNJ6 KCNQ1 KCNQ2 KCNQ3 KCNQ5 KCNT1 KCTD1 KCTD7 KDM1A KIAA0586 KIDINS220 KIF11 KIF1A KIF22 KIF2A KIF5C KIF7 KIFBP KLF1 KLHL40 KLHL7 KMT2A KMT2B KMT2C KMT2D KMT5B KPTN KRAS KRT74 L2HGDH LAMA1 LAMA2 LAMB1 LAMC3 LARGE1 LARP7 LARS2 LBR LEMD3 LFNG LGI4 LHX3 LHX4 LIAS LIG4 LINS1 LIPN LIPT1 LIPT2 LMBRD1 LMX1B LONP1 LRAT LRBA LRIG2 LRIT3 LRP2 LRP4 LRP5 LRPPRC LTBP2 LTBP3 LYST MAB21L2 MAF MAFB MAGEL2 MAN1B1 MAN2B1 MANBA MAP2K1 MAP2K2 MAP3K1 MAP3K7 MAPRE2 MASP1 MAT1A MATN3 MBOAT7 MC2R MCCC1 MCCC2 MCEE MCOLN1 MCPH1 MDH2 MECOM MECR MED13L MED17 MEF2C MEGF10 MEGF8 MEOX1 MESP2 MFRP MFSD2A MFSD8 MGAT2 MGP MICU1 MITF MKKS MKS1 MLC1 MLYCD MMAA MMAB MMACHC MMADHC MMP13 MMP21 MMUT MNX1 MOCS1 MOCS2 MOGS MPDU1 MPI MPLKIP MPV17 MRE11 MRPS22 MRPS34 MSX1 MSX2 MTHFR MTO1 MTOR MTR MTRFR MTRR MYCN MYH3 MYH9 MYLK MYO5A MYO5B MYT1L NAA15 NACC1 NAGA NAGLU NAGS NALCN NANS NAXE NBAS NBN NDE1 NDUFA10 NDUFAF2 NDUFS1 NDUFS4 NDUFS7 NDUFS8 NDUFV1 NEB NECTIN4 NEDD4L NEK1 NEK8 NEU1 NF1 NFIX NFU1 NGLY1 NHP2 NIPBL NKX2-1 NKX2-5 NKX3-2 NKX6-2 NMNAT1 NODAL NOG NOTCH1 NOTCH2 NOVA2 NPC1 NPC2 NPHP1 NPHP3 NPHP4 NPHS1 NPHS2 NPR2 NR2F1 NR2F2 NRAS NRXN1 NRXN2 NSD1 NSUN2 NT5C3A NTRK1 NTRK2 NUBPL NUP107 NUP62 NUS1 OBSL1 ODAD1 ODAD2 ODAD3 ODAD4 ODAPH ORC1 ORC4 ORC6 OSGEP OTOGL OTUD6B OTULIN OTX2 OXCT1 P3H1 P4HB PACS1 PAFAH1B1 PAH PALB2 PAPSS2 PARN PAX2 PAX3 PAX6 PAX8 PAX9 PC PCARE PCBD1 PCCA PCCB PCGF2 PCNT PCYT1A PDE10A PDE4D PDE6G PDE6H PDGFRB PDHX PDSS1 PDSS2 PEPD PET100 PEX1 PEX10 PEX11B PEX12 PEX13 PEX14 PEX16 PEX19 PEX2 PEX26 PEX3 PEX5 PEX6 PEX7 PGAP1 PGAP2 PGAP3 PGM1 PGM3 PHF21A PHGDH PHIP PHOX2B PIEZO1 PIEZO2 PIGG PIGL PIGN PIGO PIGT PIGV PIGY PIK3CA PIK3R1 PIK3R2 PITX1 PITX2 PITX3 PKD1L1 PKHD1 PLAA PLCB1 PLCB4 PLCE1 PLK4 PLOD1 PLOD2 PLPBP PMM2 PMS2 PNKP PNPLA1 PNPLA2 PNPT1 POC1A POC1B POGZ POLG POLR1A POLR1C POLR1D POLR3A POLR3B POMGNT1 POMGNT2 POMT1 POMT2 POU1F1 PPA2 PPM1D PPP1CB PPP2R1A PPP2R5D PPP3CA PPT1 PRDM12 PREPL PRKAR1A PRKD1 PRMT7 PROP1 PRRT2 PRSS12 PRSS56 PRUNE1 PSAP PSAT1 PSMB8 PSPH PTCH1 PTDSS1 PTEN PTF1A PTH PTH1R PTHLH PTPN11 PTPN14 PTS PUF60 PURA PXDN PYCR1 PYCR2 PYGL PYROXD1 QDPR QRICH1 RAB11A RAB11B RAB18 RAB23 RAB3GAP1 RAB3GAP2 RAC1 RAD21 RAD51 RAD51C RAF1 RAI1 RAPSN RARB RARS2 RASA1 RAX RBM8A RBPJ RECQL4 RELN RERE RETREG1 RFT1 RFX6 RIN2 RIPK4 RIT1 RMND1 RNASEH2A RNASEH2B RNASEH2C RNASET2 ROBO3 ROGDI ROR2 RORA RPE65 RPGRIP1 RPGRIP1L RPS19 RPS23 RRAS RSPH1 RSPH3 RSPO4 RSPRY1 RTEL1 RTN4IP1 RTTN RUNX2 RXYLT1 RYR1 SACS SALL1 SALL4 SAMHD1 SATB2 SBDS SC5D SCARF2 SCN11A SCN1A SCN1B SCN2A SCN3A SCN4A SCN8A SCO1 SCO2 SCYL1 SDCCAG8 SDHA SDHAF1 SEC23B SEC24D SECISBP2 SET SETBP1 SETD1A SETD2 SETD5 SF3B4 SGSH SH3PXD2B SHANK1 SHANK2 SHANK3 SHH SHOC2 SHOX SHROOM3 SIK1 SIL1 SIN3A SIX1 SIX3 SIX5 SKI SKIC2 SKIC3 SLC12A6 SLC13A5 SLC17A5 SLC19A3 SLC1A2 SLC22A5 SLC24A4 SLC25A15 SLC25A19 SLC25A20 SLC25A22 SLC25A24 SLC25A26 SLC25A38 SLC25A4 SLC26A2 SLC27A4 SLC2A1 SLC2A10 SLC2A2 SLC33A1 SLC35A1 SLC35A2 SLC35C1 SLC35D1 SLC39A13 SLC39A8 SLC45A1 SLC46A1 SLC4A4 SLC52A3 SLC5A5 SLC5A7 SLC6A1 SLC6A17 SLC6A3 SLC6A5 SLC6A9 SLX4 SMAD3 SMAD4 SMARCA2 SMARCA4 SMARCAL1 SMARCB1 SMARCE1 SMC3 SMG9 SMO SMOC1 SMOC2 SMPD1 SNAP25 SNAP29 SNRPB SNRPE SNX14 SON SOS1 SOX10 SOX11 SOX17 SOX2 SOX5 SOX9 SPAG1 SPARC SPECC1L SPEG SPG11 SPR SPRED1 SPTAN1 SRCAP SRD5A3 SRP54 ST14 ST3GAL3 ST3GAL5 STAG1 STAMBP STAR STAT1 STAT5B STIL STRA6 STX1B STXBP1 SUCLG1 SUFU SUMF1 SURF1 SYNGAP1 SZT2 TAB2 TAC3 TACO1 TACR3 TAF13 TANGO2 TAPT1 TAT TBC1D20 TBC1D23 TBC1D24 TBCD TBCE TBCK TBL1XR1 TBR1 TBX1 TBX15 TBX18 TBX20 TBX3 TBX4 TBX5 TBXAS1 TCF12 TCF20 TCF4 TCN2 TCOF1 TCTN1 TCTN2 TCTN3 TECPR2 TEK TELO2 TERT TFAP2A TFAP2B TGDS TGFB1 TGFB3 TGFBR1 TGFBR2 TGIF1 TH THOC6 THRA TINF2 TK2 TKT TMCO1 TMEM126B TMEM165 TMEM216 TMEM237 TMEM260 TMEM67 TMEM70 TMPRSS6 TMTC3 TNFRSF13B TOE1 TP63 TPM2 TPP1 TRAIP TRAPPC11 TRAPPC9 TREX1 TRIM32 TRIM37 TRIO TRIP11 TRIP12 TRIP13 TRIP4 TRMT10C TRPM1 TRPS1 TRPV3 TRPV4 TSC1 TSC2 TSEN15 TSEN2 TSEN34 TSEN54 TSHB TSHR TTC19 TTC7A TTC8 TTI2 TUBA1A TUBA8 TUBB TUBB2A TUBB2B TUBB3 TUBB4A TUBG1 TUBGCP4 TUBGCP6 TUFM TUSC3 TWIST1 TWIST2 TXNL4A TYR TYRP1 UBA5 UBE2T UBE3A UBE3B UBR1 UBTF UGT1A1 UMPS UNC80 UQCRB UQCRQ UROC1 UROS USB1 USP18 UVSSA VDR VIPAS39 VLDLR VMA22 VPS13B VPS33B VRK1 VSX2 WAC WDPCP WDR11 WDR19 WDR26 WDR35 WDR62 WDR73 WNT1 WNT10B WNT3 WNT4 WNT5A WNT7A WRAP53 WT1 WWOX XPA XPC XRCC4 XYLT1 XYLT2 YAP1 YWHAG YY1 ZBTB18 ZBTB20 ZEB2 ZFP57 ZFYVE26 ZIC1 ZIC2 ZMPSTE24 ZMYND10 ZMYND11 ZNF462 ZNF750 ZSWIM6
